Gene lists read by software from the paper's tables and supplementary files (Rummagene). Names were converted to human gene symbols, whatever the organism studied; row order is not kept.

Genes (2347): AADAT AARS1 AASS ABCA1 ABCA3 ABCA4 ABCA6 ABCA7 ABCA8 ABCA9 ABCC4 ABHD14A ABHD16A ABHD17B ABHD2 ABHD8 ABLIM1 ABRAXAS1 ABT1 ABTB1 ACAP2 ACBD3 ACBD6 ACOT11 ACOX2 ACP1 ACSM3 ACSS2 ACVR1 ACYP1 ADAM15 ADAMTS1 ADAMTS20 ADAMTS5 ADAMTS6 ADAMTSL2 ADAMTSL3 ADAP1 ADAP2 ADAR ADAT3 ADCK2 ADCY3 ADCY4 ADCY7 ADGRA2 ADGRG6 ADGRL1 ADGRL3 ADIPOR2 ADIRF ADK ADM ADORA1 ADORA2B ADPRHL1 ADRA1B ADSL AEBP1 AFAP1L2 AFF1 AFF3 AGBL5 AGPAT2 AGPS AGTPBP1 AHR AHSA1 AIDA AIF1L AIG1 AIRE AK3 AK4 AKAP12 AKAP13 AKAP7 AKAP8 AKR1C2 AKR1C3 AKR1C4 AKR1D1 AKR7A3 AKT1 ALDH1A1 ALDH1A2 ALDH2 ALDH4A1 ALDOA ALKAL2 ALPL ALPP AMHR2 AMPH ANGEL2 ANGPT1 ANK2 ANKRD1 ANKRD16 ANKRD28 ANKRD29 ANKRD37 ANKRD50 ANKRD6 ANLN ANO1 ANO4 ANO7 ANPEP ANTXR1 ANTXR2 ANXA3 ANXA5 ANXA8L1 AOPEP AOX1 AP1G2 AP2S1 AP3B1 AP5M1 APAF1 APBB3 APEH APLP1 APMAP APOA1 APOBEC3F APP APPBP2 APPL2 APRT AQP11 ARAP3 ARFGAP3 ARFGEF1 ARFIP1 ARHGAP12 ARHGAP22 ARHGAP24 ARHGAP25 ARHGAP44 ARHGEF16 ARHGEF17 ARHGEF28 ARHGEF3 ARHGEF37 ARHGEF4 ARHGEF5 ARID3A ARID3B ARID4A ARID5B ARL15 ARL5B ARMC10 ARMH3 ARNT2 ARRB1 ARSJ ARV1 ASAP3 ASB3 ASB5 ASCC3 ASCL2 ASH2L ASIC1 ASPH ASPHD1 ASPSCR1 ASS1 ASTN1 ASTN2 ATF6B ATF7IP2 ATG12 ATG9A ATOSA ATP1A1 ATP1B3 ATP2A2 ATP2B1 ATP6V0A1 ATP6V0A2 ATP6V0A4 ATP6V0E2 ATP6V1H ATP7B ATP8B2 ATXN1 ATXN3 ATXN7L3B AURKA AXL B2M B3GNT2 B4GALT5 BABAM2 BAZ1A BAZ2B BCAM BCAP29 BCAR1 BCAT2 BCL11A BCL2 BCL2L11 BDKRB2 BDNF BEND5 BFSP1 BHMT2 BICRA BIRC2 BIRC3 BKGD BLOC1S6 BLVRA BLVRB BLZF1 BMP1 BMP2 BMP2K BMP8B BNIP3 BPGM BRAT1 BRD10 BRD2 BRPF3 BRWD1 BSDC1 BST1 BST2 BTAF1 BTF3 BTG3 BTN2A1 BTN3A1 BZW2 C10orf67 C18orf54 C1QBP C1QTNF6 C1QTNF7 C1R C1RL C1orf53 C1orf54 C21orf58 C22orf15 C2CD5 C2orf68 C2orf69 C3 C3orf52 C4BPB C6orf120 C6orf47 C8orf33 C8orf34 C9orf72 CABLES1 CACNA1C CACNA1G CACNA1S CACNB3 CACYBP CADM1 CALB2 CALHM6 CALM2 CALN1 CAMK2B CAND2 CAPNS1 CAPRIN2 CAPSL CARD11 CARD9 CARMIL1 CARS2 CASP4 CASP6 CASTOR1 CASZ1 CATSPER2 CAV1 CAVIN2 CBLL1 CBX2 CBX6 CCBE1 CCDC117 CCDC125 CCDC14 CCDC24 CCDC47 CCDC51 CCDC8 CCDC81 CCDC85A CCDC85B CCL2 CCL26 CCND1 CCNE1 CCNG1 CCNG2 CCNH CCNY CCNYL1 CCR6 CCT3 CCT4 CCT7 CCT8 CD14 CD19 CD200 CD24 CD248 CD2BP2 CD320 CD44 CD47 CD68 CD81 CD9 CDAN1 CDC42BPA CDC42EP5 CDC50A CDCA7L CDCP1 CDH3 CDK10 CDK18 CDK19 CDK2AP1 CDK5RAP2 CDK5RAP3 CDKL2 CDKN1B CDO1 CDR2L CEBPB CEBPD CELF1 CELF2 CELSR3 CEMIP CEP135 CEP83 CEP85 CEPT1 CERCAM CERK CERKL CES2 CFAP298 CFAP36 CFAP418 CFAP74 CFB CFH CFI CGGBP1 CGN CGNL1 CGREF1 CHCHD10 CHCHD6 CHD1 CHD4 CHD5 CHD6 CHD9 CHIC2 CHL1 CHMP1B CHMP4B CHN2 CHPF CHRD CHST4 CHSY3 CIAO2A CIB2 CITED2 CITED4 CKAP5 CKMT2 CLCF1 CLCNKA CLDN1 CLDN11 CLDND1 CLEC2B CLIP2 CLMP CLTC CMAS CMBL CMIP CMKLR2 CMTM3 CMTM7 CNPY4 CNTN1 CNTN3 COCH COL11A1 COL13A1 COL14A1 COL3A1 COL4A1 COL4A2 COL5A1 COL6A3 COL7A1 COL8A1 COLEC11 COLGALT2 COPA COPB2 COPS6 COQ8A COX14 COX15 COX5B CPA4 CPED1 CPM CPS1 CPVL CPXM1 CPXM2 CRABP2 CRACDL CRCP CREB1 CREB3L2 CREG1 CRIP2 CRK CROCC CRTAP CRYZL1 CS CSAD CSE1L CSK CSNK1E CSNK2A2 CSPG4 CSRNP2 CSTA CTBP2 CTDSP2 CTDSPL CTH CTHRC1 CTIF CTNNAL1 CTSA CTSC CTSF CTSK CTSO CTSV CTSZ CTXN1 CUL4A CXADR CXCL12 CXCL14 CXCL16 CXXC1 CXXC5 CYB561 CYB5B CYB5D1 CYB5R2 CYB5R3 CYFIP1 CYLD CYP11A1 CYP19A1 CYP1B1 CYP26B1 CYP2E1 CYP2F1 CYP39A1 CYP4V2 CYP4X1 CYSTM1 CYTH1 CYTH2 CYTL1 CZIB DAAM1 DAB2IP DACT2 DAG1 DAGLB DAPK1 DAPP1 DARS1 DBN1 DBNDD1 DCAF4 DCAF6 DCHS1 DCLK1 DCPH1 DCTN1 DCTPP1 DCUN1D5 DDHD2 DDIT4 DDIT4L DDR1 DDT DDX10 DDX27 DDX39B DDX43 DDX5 DDX51 DDX52 DEDD2 DEF6 DENND1A DENND2A DENND2D DENND5A DENR DHCR24 DHRS4 DHRS4L2 DHRS7 DIABLO DIAPH3 DIO2 DIPK1A DKK3 DLC1 DLGAP1 DLL1 DLL3 DMC1 DMKN DNAH2 DNAJB11 DNAJB12 DNAJB2 DNAJB9 DNAJC10 DNAJC12 DNAJC13 DNAJC19 DNAJC28 DNAJC9 DNALI1 DNMT1 DOCK1 DOCK5 DOCK6 DOHH DOK5 DOK6 DOLK DONSON DPCD DPF2 DPP9 DPY19L4 DPYD DR1 DRAM1 DRC11 DRC9 DSEL DSG2 DSP DTWD2 DUSP10 DUSP11 DUSP23 DYNC1I2 E2F4 EBF4 EBPL ECHS1 ECI1 ECI2 ECM1 EDARADD EEF1A2 EEF1D EEF1G EEF2 EEF2K EFEMP1 EFHD1 EFNB2 EFNB3 EFS EGFR EHBP1 EHD1 EHD3 EI24 EIF1AD EIF2AK2 EIF2S2 EIF3I EIF3M EIF4EBP1 EIF4G2 EIF4H EIF6 ELAPOR1 ELAPOR2 ELL2 ELOA ELOC ELOVL4 ELOVL6 ELP1 ELP3 EMC6 EMILIN1 EML1 EML4 EMX2 ENAH ENC1 ENKD1 ENO1 ENO2 ENOX1 ENPP4 ENPP5 ENPP6 ENTPD3 ENTREP3 EPB41L2 EPHB2 EPHB4 EPHX1 EPHX2 EPM2AIP1 EPN2 ERAL1 ERBB3 ERCC2 ERGIC2 ERICH5 ERLEC1 ERMP1 ERP29 ESD ESR1 ETS1 EVA1B EWSR1 EXO5 EXOC6 EXOC7 EXOSC9 EYA4 EZR F2R F2RL2 FADS1 FAF2 FAM107B FAM111A FAM117B FAM120A FAM124A FAM131B FAM135A FAM13A FAM153A FAM162A FAM162B FAM177A1 FAM181B FAM20A FAM20B FAM217B FAM234A FAM241B FAM32A FAM3C FAM89A FAM89B FANCC FAP FAR2 FARP1 FARSB FAT4 FAU FBLN1 FBLN2 FBLN5 FBP1 FBXL2 FBXL20 FBXO11 FBXO21 FBXO30 FBXO31 FBXO38 FBXW9 FCGR3B FCHSD2 FCMR FDFT1 FEM1C FERMT3 FGF18 FGF2 FGFR3 FGFRL1 FGL2 FHIT FHOD1 FICD FKBP4 FKBP9 FLOT2 FLRT3 FLYWCH1 FMO1 FMOD FNDC3A FNDC4 FNDC5 FNTB FOS FOSB FOXD2 FOXK1 FOXL2NB FOXN2 FOXO3 FRAT2 FRMD6 FRRS1 FSTL3 FUCA1 FUT8 FUZ FXR1 FZD1 FZD2 FZD4 G0S2 GABARAPL1 GABPB2 GAL3ST3 GALNT18 GALNT3 GALNT9 GAMT GAPDH GARIN5A GAS1 GAS6 GAS7 GATA2 GATA4 GATA6 GATD3 GATM GBA2 GBP1 GCA GCHFR GCSH GDPD1 GEMIN4 GFOD1 GFPT1 GGCT GGH GID8 GJA1 GJA3 GJC1 GJD3 GLIS2 GLO1 GLRB GLS GMDS GMPR GMPR2 GNA13 GNA14 GNAZ GNB5 GNE GNG11 GNG7 GOLT1B GORAB GPATCH4 GPC1 GPC6 GPD1L GPER1 GPI GPNMB GPR137B GPR162 GPR180 GPR37 GPRC5A GPRC5C GPT2 GPX3 GPX4 GPX8 GRAMD1A GRAMD4 GRB10 GREM1 GRHPR GRK2 GRSF1 GSDME GSG1 GSR GSTO2 GTF2F1 GTF2IRD2B GULP1 H1-10 H2BC12 H2BC18 H2BC21 H3-3A H3-3B H3-5 HABP4 HACD1 HACD2 HACD4 HADH HAGH HAGHL HARBI1 HARS1 HAS2 HAUS2 HBP1 HBQ1 HCN3 HDGFL3 HDHD3 HEBP1 HECA HECW2 HEG1 HELZ2 HERC4 HERC6 HES1 HES6 HEY1 HGD HHAT HHIP HIC1 HIC2 HIF1A HINT2 HIPK2 HK2 HKDC1 HLA-DRB3 HLTF HLX HMCES HMGB1 HMGN1 HMGN4 HMMR HMOX1 HNRNPA2B1 HNRNPAB HNRNPLL HNRNPR HOXA10 HOXA11 HOXA2 HOXA3 HOXA5 HOXA6 HOXA7 HOXA9 HOXC4 HOXC6 HOXC8 HOXC9 HOXD10 HOXD11 HOXD9 HPCAL1 HPS5 HSD11B1L HSD17B2 HSP90AB1 HSPA2 HSPB7 HSPB8 HSPD1 HSPE1 HTR2B HTRA1 HYPK ICAM1 ID2 ID3 IDE IDI1 IDO1 IER3IP1 IER5 IFIT1B IFIT3 IFIT5 IFITM1 IFITM2 IFT38 IGDCC4 IGF2 IGFBP2 IGFBP3 IGFBP6 IGFBP7 IGSF9 IKZF5 IL10 IL12A IL17D IL18 IL6 ILK IMPDH2 ING3 INIP INKA1 INO80 INPP4B INPPL1 INSIG1 INTS10 INTS8 INTS9 IPO5 IPO9 IRAK3 IRF1 IRS1 IRX1 ISCU ISG15 ISLR ISLR2 ISOC1 IST1 ITGA1 ITGA3 ITGA4 ITGAV ITGB1 ITIH3 ITIH5 ITLN1 ITLN2 ITPR1 ITPRID2 ITSN1 IWS1 JAG2 JAK1 JAM2 JAZF1 JMJD1C JPH1 JPT1 JUND KARS1 KAT2A KAT6A KAT6B KATNB1 KBTBD11 KBTBD2 KCNH6 KCNIP1 KCNJ4 KCNK13 KCNK2 KCNK3 KCNMB4 KCNT2 KCTD7 KCTD9 KDM2A KIAA0513 KIAA1191 KIF18A KIF2A KIF3B KIF5C KIF6 KITLG KLF2 KLHDC3 KLHDC8A KLHL2 KLHL35 KLHL7 KLHL8 KLHL9 KRAS KRT18 KRT7 KRT8 KRT80 KTI12 L3MBTL3 LACC1 LAIR1 LAMA5 LAMC1 LAMP5 LANCL1 LAPTM4A LAPTM4B LARP1B LARS1 LAYN LBR LCMT1 LDAF1 LDHA LEF1 LEO1 LEPROT LFNG LGALS3BP LGMN LIG4 LILRB1 LILRB3 LIMK2 LIMS1 LIMS3 LLPH LMBR1L LMBRD1 LONRF1 LOX LOXL3 LPAR6 LPCAT1 LPCAT2 LPCAT3 LPGAT1 LRATD2 LRIG1 LRIG2 LRIG3 LRMDA LRP11 LRPPRC LRRC8A LRRC8C LRRFIP2 LRRN2 LRRN4CL LRSAM1 LSM3 LSM4 LTA4H LTBR LTC4S LTN1 LUC7L3 LUM LUZP1 LXN LY6G5C LY96 LYL1 LYPLAL1 LYSMD3 LYSMD4 LYST LYZL2 MACO1 MACROH2A1 MACROH2A2 MAD1L1 MAD2L1BP MAG MALL MAN2A1 MANSC1 MAP1LC3B MAP1S MAP2K1 MAP3K12 MAP3K20 MAP3K4 MAP3K5 MAP3K8 MAP4K5 MAP6 MAP7D1 MAPK6 MAPK8 MAPKAP1 MAPKAPK3 MAPKAPK5 MAPRE2 MAPRE3 MARCHF3 MARCHF7 MARCKS MARCKSL1 MARF1 MARK3 MASP1 MAST4 MAT2B MATCAP2 MATN2 MAZ MBD6 MBP MBTPS1 MCAM MCM3AP MCM8 MCMDC2 MCRIP1 MCRIP2 MCTP1 MCUB MDGA1 MDH2 MDK ME3 MED25 MED27 MED28 MED29 MEDAG MEIS1 MEIS3 MELK METTL26 METTL4 MEX3B MEX3C MFAP2 MFAP3 MFAP4 MFN1 MGARP MGAT2 MGAT4B MGLL MGP MGST2 MGST3 MIF MIF4GD MIGA1 MINAR1 MINDY1 MITF MKLN1 MLH1 MLLT11 MLLT6 MLPH MMD MME MMP10 MMP11 MMP2 MMP28 MMP3 MN1 MNS1 MOB2 MOB3C MOB4 MOCOS MOK MORN4 MOXD1 MPC1 MPC2 MPHOSPH6 MPP2 MPPED2 MPST MPZL1 MRAS MRM3 MRPL21 MRPL23 MRPL24 MRPL35 MRPL37 MRPL4 MRPL42 MRPL50 MRPS12 MRPS33 MRPS6 MRPS9 MRRF MSH3 MSLN MST1 MT1A MT1F MT1G MT1H MT1X MTARC2 MTCH2 MTFP1 MTFR1 MTIF2 MTMR10 MTMR11 MTMR3 MTMR6 MTRR MTURN MTUS1 MTX2 MUC1 MVP MX2 MXI1 MXRA8 MYC MYCBP2 MYD88 MYL4 MYL7 MYLIP MYO18A MYO1B MYO5B MYO6 MYO9B MYOF MYRF N4BP1 NAA16 NAA25 NAA38 NADSYN1 NAGK NAMPT NARS2 NAXE NBEA NBPF11 NCOA5 NCOR1 NDE1 NDRG1 NDRG2 NDUFA13 NDUFA2 NDUFAF7 NDUFB9 NDUFS5 NEBL NECAB3 NECTIN3 NEDD4 NEDD9 NEFH NES NETO2 NFASC NFAT5 NFIB NFKB1 NFKBIE NFXL1 NGF NHERF1 NHP2 NHSL3 NIBAN1 NID1 NID2 NIPAL3 NIT2 NKTR NKX3-2 NLGN1 NLGN2 NLRP8 NMB NME1-NME2 NME4 NME6 NNAT NNMT NOD1 NOP16 NOS3 NOSTRIN NOTCH1 NOTCH3 NOXA1 NPAS1 NPDC1 NPEPL1 NPPB NPR2 NPTX1 NR1H3 NR2C2AP NR2F1 NR2F2 NR5A1 NR5A2 NRP1 NRXN3 NSFL1C NSG1 NSRP1 NT5DC1 NTRK2 NUDT1 NUDT14 NUDT3 NUDT7 NUFIP2 NUP153 NUP54 NXF1 NXN NXPH2 OAF OCIAD1 ODAD2 ODC1 OGA OGFRL1 OLFML1 OLFML2A OLFML2B OPTN OR51E2 ORC6 ORMDL1 OSBP OSBP2 OSBPL1A OSBPL5 OSBPL8 OSMR OSR1 OSTC OTULINL P2RX7 P3H1 P3H3 PA2G4 PABIR1 PABPC1 PABPC4 PACS1 PACSIN2 PAFAH2 PAICS PAK4 PALM PAM16 PAMR1 PAN3 PANK2 PAPPA PAQR7 PARD6A PARL PARP10 PARP14 PARP9 PBRM1 PBX1 PBX2 PCDH18 PCDHB10 PCDHB2 PCDHB3 PCDHB4 PCDHB9 PCDHGA2 PCED1B PCGF2 PCGF6 PCLAF PCM1 PCMTD2 PCOLCE PCSK7 PDCD7 PDE1A PDE4B PDE4C PDE5A PDE6B PDE7B PDE8B PDE9A PDGFC PDGFRA PDGFRB PDIA4 PDILT PDLIM3 PDLIM7 PDP1 PDS5B PDSS2 PDZRN3 PECR PELI1 PELO PEPD PERP PEX2 PFDN4 PFKFB3 PGAM1 PGBD3 PGLS PGM1 PGR PHB1 PHB2 PHC2 PHETA2 PHF13 PHF2 PHF20L1 PHF23 PHIP PHLDA1 PI4KB PIAS4 PICK1 PIERCE1 PIH1D1 PIK3CA PIK3R1 PIMREG PIP4K2C PKDCC PKIG PKM PKP2 PLA2G12A PLA2G2A PLA2G2D PLAAT1 PLAAT3 PLAU PLBD1 PLCB3 PLCD3 PLCG2 PLD1 PLEKHA5 PLEKHG1 PLEKHG2 PLEKHG4 PLEKHH2 PLEKHO1 PLIN2 PLOD2 PLPP1 PLPP5 PLPP7 PLPPR4 PLSCR4 PMAIP1 PMPCB PNMA2 PNOC PNPLA2 PNPO PNPT1 POFUT1 POLA2 POLD2 POLE4 POLR1E POLR1F POLR1G POLR2A POLR2B POLR2I POLR3A PON3 POPDC2 PPA1 PPA2 PPARG PPCS PPFIA4 PPFIBP2 PPHLN1 PPIAL4A PPIH PPM1D PPM1F PPM1M PPOX PPP1R18 PPP2R3A PPP2R3C PPP3CC PPP4R3A PPP4R4 PPWD1 PRDM1 PRDM8 PRDX5 PRELID3A PRICKLE2 PRKAA1 PRKAG2 PRKAR1B PRKCE PRKCZ PRKD1 PRKRA PRMT5 PRNP PROS1 PRR7 PRRC1 PRRT1 PRRT2 PRRX1 PRUNE2 PRXL2A PSD2 PSG3 PSG5 PSG9 PSMB5 PSMC2 PSME1 PSME2 PTAR1 PTBP1 PTBP3 PTCD2 PTEN PTGER4 PTGIS PTH1R PTHLH PTK7 PTMA PTMS PTP4A1 PTPN1 PTPN12 PTPN21 PTPN3 PTPRD PTPRE PTPRF PTPRG PTPRM PTPRO PTRHD1 PUM1 PURB PUS7 PXDN PXMP2 QPCT QPRT QSOX1 RAB11FIP1 RAB11FIP3 RAB12 RAB17 RAB28 RAB33B RAB34 RAB3IL1 RAB5B RAB8B RABGAP1 RABGGTB RAC2 RAC3 RAD21 RAD51C RALBP1 RALY RAN RANBP6 RAP1GAP RAP1GDS1 RAPGEF1 RARB RASA1 RASA3 RASD1 RASIP1 RASSF1 RASSF5 RASSF7 RAVER2 RAX2 RBBP4 RBM12B RBM15B RBM23 RBM24 RBM26 RBM38 RBM45 RBM47 RBM4B RBMS1 RCN2 RCOR2 RDH14 REC8 REEP3 RELB RERG RETSAT RFLNA RFTN2 RFX1 RGCC RGMB RGS2 RGS5 RGS7BP RHBDD1 RHBDD2 RHBDF1 RHBDF2 RHOD RIC8A RIMBP2 RIMKLB RIMS3 RING1 RIOK1 RIPK1 RIPOR2 RIPOR3 RIPPLY3 RITA1 RNASE1 RNASET2 RND2 RND3 RNF103 RNF114 RNF130 RNF141 RNF144A RNF144B RNF146 RNF150 RNF182 RNF213 RNF34 RNF39 RNF41 RNF7 RNF8 RNFT2 RO60 ROBO1 ROCK2 ROR1 RPA3 RPIA RPL12 RPL13 RPL13A RPL17 RPL29 RPL32 RPL34 RPL36 RPL38 RPL39L RPL4 RPL6 RPL7L1 RPL8 RPLP0 RPN1 RPP25 RPRML RPS15 RPS2 RPS24 RPS3 RPS5 RPS6KA1 RPS9 RPSA RRAD RRBP1 RRM1 RSBN1L RSPO1 RSPRY1 RTN3 RUNX1T1 RUSC1 RUVBL1 RUVBL2 RYK S100A10 S100A4 S100A9 S1PR3 SACK1H SACM1L SACS SAE1 SALL1 SAMD14 SAMD4A SAMD5 SAMD9 SAMD9L SAMM50 SAP30 SAP30BP SATB1 SATB2 SAV1 SBF2 SBK1 SBSPON SCAF11 SCAMP1 SCAMP4 SCCPDH SCD5 SCG2 SCNN1A SCRN1 SCYL1 SCYL2 SDHA SDHAF3 SDSL SEC24A SEC24D SEC61A1 SEL1L3 SELENOF SELENON SEMA3A SEMA4B SEMA4C SEMA4F SEMA5A SEMA6D SEMA7A SENP7 SEPTIN11 SEPTIN9 SERINC2 SERPINA3 SERPINA5 SERPINB6 SERPINF1 SERTAD1 SERTAD2 SERTAD3 SERTAD4 SETDB2 SETMAR SFRP4 SFT2D3 SFXN4 SGCD SGIP1 SGMS1 SH2D4A SH3GL3 SH3RF2 SH3RF3 SHANK3 SHB SHC1 SHC2 SHCBP1 SHF SHFL SHOC2 SHTN1 SIAH1 SIGLEC11 SIGLEC16 SINHCAF SIPA1 SIRPA SIRT1 SIRT2 SIRT5 SIX4 SIX5 SKAP2 SKIDA1 SLA SLC12A2 SLC12A8 SLC13A5 SLC16A12 SLC16A4 SLC16A5 SLC16A9 SLC20A1 SLC22A4 SLC23A2 SLC25A22 SLC25A23 SLC25A24 SLC25A25 SLC25A3 SLC25A39 SLC25A4 SLC25A44 SLC25A51 SLC27A5 SLC29A1 SLC29A4 SLC2A1 SLC2A10 SLC2A12 SLC2A5 SLC30A7 SLC33A2 SLC35A4 SLC35B1 SLC35B3 SLC35E1 SLC35E2B SLC35F2 SLC37A4 SLC38A10 SLC38A9 SLC39A6 SLC39A7 SLC41A1 SLC43A3 SLC44A3 SLC46A3 SLC5A3 SLC7A7 SLMAP SMAD4 SMAD6 SMAD7 SMAGP SMARCA5 SMARCB1 SMARCD1 SMARCD3 SMC2 SMC5 SMG6 SMIM14 SMIM19 SMIM3 SMIM43 SMOX SMPDL3A SNAPC1 SNCAIP SNED1 SNRK SNRPN SNTA1 SNU13 SNUPN SNURF SNX22 SNX27 SNX29 SNX3 SNX4 SNX5 SNX6 SNX7 SNX8 SOBP SOCS2 SOCS5 SOD1 SORBS2 SOX13 SP110 SP3 SP4 SPACA6 SPATS2 SPCS2 SPDYE8 SPINT2 SPON2 SPRR2E SPRR2F SPRR2G SPRTN SPTLC1 SRD5A1 SRGN SRP9 SRPK2 SRSF2 SRSF4 SRXN1 SSB SSBP2 SSBP4 SSR1 ST3GAL1 ST3GAL4 ST3GAL6 ST7 ST8SIA5 STAG1 STAMBP STAR STARD10 STARD13 STARD5 STAT2 STAT3 STBD1 STEAP2 STEAP3 STK17A STK33 STK39 STK40 STN1 STOM STOX2 STRA6 STRADB STRN STX11 STX5 STXBP2 SUCLG1 SUOX SUPT20H SURF4 SVBP SYBU SYNC SYNDIG1 SYNE2 SYNM SYNPO2L SYS1 SYT11 SYT15 SYVN1 TACC1 TACC2 TAF12 TAF1B TAF7 TAFA3 TAGLN2 TALDO1 TANC2 TAP2 TARS3 TBC1D16 TBC1D2 TBC1D32 TBCCD1 TBCE TBX2 TBX3 TCEA3 TCF12 TCF20 TCF21 TCIM TCIRG1 TCTN1 TEAD2 TEAD3 TECR TEK TENT4B TENT5A TERF1 TES TEX264 TEX30 TFAP2C TFPI TFPT TGFBR2 TGFBRAP1 TGM1 TGM2 THAP1 THAP12 THOC7 TIA1 TICAM2 TIMM21 TIMP2 TINF2 TIPARP TIPE3 TJP2 TLE5 TLN2 TLNRD1 TLR6 TM2D1 TM4SF1 TMCO6 TMED7 TMEM106A TMEM106B TMEM119 TMEM125 TMEM131L TMEM132B TMEM134 TMEM14B TMEM151A TMEM156 TMEM158 TMEM168 TMEM176A TMEM177 TMEM178A TMEM200B TMEM204 TMEM216 TMEM250 TMEM258 TMEM26 TMEM263 TMEM267 TMEM38B TMEM39A TMEM39B TMEM41A TMEM42 TMEM44 TMEM50A TMEM50B TMEM54 TMEM59 TMEM8B TMEM9 TMEM97 TMT1A TMTC1 TMUB1 TMX1 TMX3 TMX4 TNFAIP1 TNFRSF11B TNFRSF14 TNFRSF19 TNFRSF1A TNFRSF1B TNFSF14 TNFSF4 TNIK TNNT2 TNRC6A TNS3 TOB2 TOMM20 TOMM34 TOMM5 TOMM7 TOP2B TOP3A TOR3A TP53I11 TP53RK TPD52L1 TPGS2 TPI1 TPM2 TPST1 TRA2B TRABD2A TRAM1 TRAM2 TRAP1 TRAPPC10 TRAPPC6A TRERF1 TRIM24 TRIM32 TRIOBP TRIP11 TRNP1 TRPV2 TSLIG2 TSPAN14 TSPAN17 TSPAN8 TSPAN9 TSPO TSTD1 TTC19 TTC27 TTC33 TTL TTLL12 TTYH3 TUBA1C TUBA4A TUBD1 TUBGCP6 TUG1 TULP4 TUSC3 TWF1 TWIST2 TWSG1 TXNDC15 TXNRD1 U2SURP UBAP1 UBB UBE2E1 UBE2E2 UBE2E3 UBE2L6 UBE2Q1 UBE2Q2 UBL3 UBL7 UBQLN1 UBTD2 UBXN10 UBXN8 UCHL1 UCHL3 UEVLD UFM1 UGDH UGGT1 UGGT2 UGP2 ULK1 UPF2 UPK3B UPP1 UQCC5 URI1 UROD UROS USP13 USP14 USP16 USP38 USP46 USP49 USPL1 UTP14C UVSSA VAMP8 VASN VAT1 VAT1L VCAM1 VCL VENTX VGF VGLL4 VLDLR VMP1 VPS13A VPS13C VPS37A VPS37B VPS41 VPS4B VPS54 VSNL1 VTI1B VTN VWA5A VWF WASF3 WASHC3 WASHC5 WBP4 WDR20 WDR54 WDR74 WDR86 WFDC1 WFDC10B WFS1 WIPF1 WIPI1 WIPI2 WNT2 WNT2B WNT5A WNT5B WRN WTAP WWC1 WWC2 XAF1 XPA XPO4 XPO6 XRN1 YARS1 YBX1 YBX3 YJU2B YPEL5 YWHAZ YY1 ZBED5 ZBED8L ZBTB34 ZBTB38 ZBTB44 ZBTB46 ZBTB47 ZC2HC1A ZC3H14 ZC3HAV1 ZCCHC9 ZDHHC13 ZDHHC14 ZDHHC17 ZDHHC4 ZDHHC7 ZFAND1 ZFAND5 ZFAND6 ZFP36L1 ZFPM1 ZFPM2 ZMIZ1 ZMYND11 ZMYND8 ZNF106 ZNF143 ZNF17 ZNF175 ZNF184 ZNF215 ZNF22 ZNF248 ZNF260 ZNF318 ZNF322 ZNF334 ZNF350 ZNF365 ZNF395 ZNF407 ZNF419 ZNF423 ZNF430 ZNF436 ZNF438 ZNF451 ZNF503 ZNF521 ZNF526 ZNF544 ZNF548 ZNF549 ZNF557 ZNF562 ZNF581 ZNF583 ZNF600 ZNF614 ZNF618 ZNF622 ZNF627 ZNF641 ZNF652 ZNF671 ZNF682 ZNF689 ZNF74 ZNF770 ZNF786 ZNF791 ZNF84 ZNF878 ZRANB2 ZSCAN2 ZSCAN31 ZSCAN32 ZYX
Column: pgen.1004158.s003.xlsx-OSIS-_vs_EIUM--Unnamed_3
Caption: cells showed a blunted response (for full gene lists from these comparisons please see **Table S1**)  Differentially expressed genes identified from HT-12v4 beadchip. Tab 1. OSIS- vs EIUM-. Tab 2. OSIS+ vs EIUM+. Tab 3. EIUM+ vs EIUM−. Tab 4. OSIS+ vs OSIS−. Tab 5. Genes identified by ANOVA interaction.(XLSX)  Click here for additional data file

Genes (1487): A2M A4GALT AADAC ABCA6 ABCA8 ABCB9 ABCC4 ABCC9 ABCF3 ABCG1 ABHD14A ABHD15 ABHD3 ABHD5 ABLIM2 ABLIM3 ACACA ACADVL ACCS ACD ACKR3 ACO1 ACOT2 ACP1 ACTG2 ACTN1 ACTN4 ACTR2 ACYP2 ADAM10 ADAM19 ADAMTS3 ADAMTS7 ADAMTSL2 ADAT3 ADGRA2 ADIRF ADM2 ADPGK ADRA1B ADRB2 AEBP1 AFF3 AFP AGAP1 AGFG2 AGPAT4 AGTPBP1 AHCYL1 AK3 AKR1B1 AKR1B10 AKR1B15 AKR1C2 AKR1C4 AKT2 ALAS1 ALDH18A1 ALDH1A3 ALDH1B1 ALDH2 ALDH3A2 ALDH3B1 ALDH4A1 ALDH5A1 ALDH6A1 ALDH8A1 ALKAL2 ALPK2 ALPL ALS2 ALYREF AMD1 AMHR2 AMT AMY1A AMY1B ANAPC1 ANGPTL1 ANK2 ANKMY2 ANKRD12 ANKRD13A ANKRD6 ANO6 ANO8 ANTXR2 ANXA11 ANXA6 AOX1 AP1G2 AP1S3 AP3M2 APBB1IP APEH APH1B APPL1 ARF5 ARHGAP1 ARHGAP30 ARHGAP44 ARHGDIB ARHGEF10L ARHGEF2 ARHGEF7 ARID5B ARL2BP ARL5A ARMC2 ARMC8 ARMC9 ARMH3 ARNT2 ARPC1A ARPC1B ARRDC2 AS3MT ASAP1 ASAP2 ASB5 ASNS ASPHD1 ASTE1 ATG2A ATL1 ATOH8 ATP2A2 ATP5MF ATP5PF ATP6V1C1 ATP7B ATP8B2 ATP9A ATXN1 AUH AUTS2 AVP AVPI1 AXIN2 AXL AZIN1 B4GALT1 B4GALT2 B4GALT4 BACE2 BAD BAIAP2 BBS2 BCL2L12 BCL3 BCL7B BCL7C BCL9L BEND5 BHMT2 BICD1 BIN1 BLVRA BMAL1 BMP1 BMP4 BMP6 BMPR2 BRMS1L BRWD1 BTF3 BTF3L4 BTG3 BTN3A2 BTRC C14orf93 C1QTNF1 C1RL C1S C1orf174 C1orf198 C3orf70 C4orf46 C7 C8orf33 C9orf40 C9orf50 CA11 CA8 CABLES1 CACNA2D3 CALB2 CALD1 CAMK2G CAMK2N1 CAMSAP1 CAP2 CARNS1 CAV1 CAV2 CAVIN1 CAVIN3 CBX7 CCDC102A CCDC170 CCDC184 CCDC25 CCDC6 CCDC68 CCDC69 CCDC74A CCDC74B CCDC80 CCDC81 CCL13 CCN2 CCN4 CCN5 CCNB1IP1 CCND3 CCNG2 CCNH CCSER2 CD34 CD74 CD82 CD9 CD96 CDC42EP3 CDCP1 CDH11 CDH13 CDH2 CDK13 CDK19 CDK4 CDK5RAP2 CDKN1C CDS1 CDV3 CEBPB CEBPG CELF2 CEMIP CEP78 CES2 CFAP300 CFI CGGBP1 CHEK2 CHIC2 CHMP5 CHST10 CHST3 CHST4 CIAO2A CIRBP CKS1B CLCF1 CLCNKA CLIC5 CLTA CMAS CMTM4 CMTM8 CMYA5 CNBP CNN1 CNN2 CNNM1 CNTFR CNTN1 COL11A1 COL16A1 COL1A2 COL4A1 COL4A2 COL5A2 COL6A3 COL7A1 COL8A2 COLGALT2 COPB2 COPS3 COPS7B COPZ2 COQ2 COQ8A COQ9 COX10 COX17 COX20 COX6C CPA4 CPD CPEB2 CPEB4 CREG1 CRIP1 CRISPLD2 CRLS1 CROT CRTAP CSDC2 CSNK1A1 CSNK1G1 CSRP2 CST3 CTSB CTSC CTSK CTSO CTSW CUEDC1 CXADR CXCL12 CXCL14 CYB5A CYBA CYP11A1 CYP17A1 CYP19A1 CYP2S1 CYSTM1 CYTH1 CYTH2 DAB2 DAB2IP DACT1 DACT2 DACT3 DAG1 DBN1 DCAF8 DCBLD1 DCN DCTD DCTN1 DCUN1D4 DDAH1 DDIT3 DDIT4 DDIT4L DDRGK1 DDT DDX50 DENND1A DENND2B DEPDC5 DERL2 DESI2 DGUOK DHCR7 DHX32 DICER1 DIP2B DIRAS3 DKK3 DMPK DNAAF5 DNAJB11 DNAJB12 DNAJC1 DNAJC12 DNAJC18 DNAJC9 DOCK7 DOP1B DORIP1 DPF3 DPYD DPYSL3 DSE DSTN DUSP1 DUSP14 DUSP23 DUSP6 DYNLL1 EARS2 EEF1G EFEMP2 EFR3A EGLN1 EGLN2 EGR1 EGR2 EHBP1L1 EIF2AK1 EIF2B2 EIF3F EIF3L EIF4E1B EIF4E3 EIF4EBP1 ELAC1 ELANE ELAPOR2 ELAVL1 EMC3 EML4 ENAH ENC1 ENDOV ENPP4 EOGT EPB41L4A EPB41L4B EPHX1 EPRS1 EPS15 ERCC2 ERCC4 ERICH5 ESYT3 ETNPPL ETS1 EVA1A EVA1B EVA1C EVL EXOSC3 EXOSC4 EXT1 F2R FAAP100 FAAP20 FABP4 FAH FAIM2 FAM120A FAM163A FAM181B FAM20B FAM43A FAM53B FANCE FAR1 FARP1 FAT4 FAXDC2 FBLIM1 FBXL7 FBXO21 FCRLB FERMT2 FGF18 FGF7 FGF9 FGL2 FHIP2A FHL2 FHOD3 FIBCD1 FJX1 FKBP1A FKBP4 FKBP5 FKBP9 FLRT2 FLRT3 FLYWCH1 FMNL3 FMO1 FNDC4 FNTB FOLR3 FOXC1 FOXJ2 FOXO1 FOXS1 FRMD4A FSCN1 FST FTCD FUT4 FXYD5 FYN FZD2 FZD4 FZD9 GABARAPL1 GABARAPL2 GADD45A GADD45G GADD45GIP1 GAL3ST3 GAL3ST4 GALNT11 GALNT15 GALNT16 GALNT9 GANAB GARRE1 GART GAS1 GAS7 GASK1B GBA1 GCA GCHFR GCLC GCNT3 GEM GFPT2 GGT5 GJC2 GJD3 GKN1 GLIPR2 GMDS GMFB GNB4 GNB5 GNG2 GOLM2 GPC1 GPM6A GPR108 GPRC5A GPRC5C GPS2 GPT2 GPX1 GRAMD2B GREB1 GRIK2 GRPEL2 GSDMB GSG1 GSN GSTA4 GSTM3 GXYLT1 H1-2 H2AC18 H2AC19 H2AC20 H2AC6 H2BC11 H2BC12 H2BC21 H2BC5 H4C8 H6PD HABP4 HACD1 HAGHL HBB HBEGF HEATR3 HELZ2 HERC6 HGD HIBCH HK2 HLA-DPA1 HLA-DRA HLA-E HMGN1 HMGN2 HMOX1 HNRNPDL HOXC8 HP HPD HPSE HRK HS3ST1 HSD11B1 HSD17B14 HSD17B4 HSD17B6 HSP90AA1 HSPA4L HSPA8 HSPB2 HSPB3 HSPB7 HSPE1 HTR2B HTRA1 HYI ICAM1 ID1 IDH1 IDH3A IDI1 IDNK IER3 IFI35 IFI44 IFI44L IFI6 IFITM1 IFITM2 IFITM3 IFNGR2 IGDCC4 IGFBP1 IGFBP4 IGFBP7 IGFL2 IGSF9 IL11RA IL15 IL17D IL1B IL1R1 IL4R ILK IMP3 INA INCA1 ING1 ING2 INHA INHBE INKA1 INPP5B INTU IRAG1 IRF2 IRF2BP2 IRF8 IRF9 IRS1 IRX1 ISCA2 ISG20 ITGA11 ITGA3 ITGB1 ITLN2 ITPK1 ITPRID2 IVD JADE1 JADE2 JPH1 JUND KATNA1 KATNAL1 KCNG1 KCNJ10 KCNJ8 KCNK1 KCTD10 KCTD11 KCTD12 KCTD15 KCTD5 KDM2B KHDRBS3 KIAA0319L KIF13B KIF1B KIF5B KITLG KLC1 KLF12 KLF15 KLF9 KLHDC8A KLHL35 KLK1 KLK3 KRABD3 KRT19 KRT86 LACC1 LAMA4 LAMC1 LAMP5 LAMTOR1 LANCL1 LAPTM4B LARP4B LASP1 LBH LCLAT1 LDAF1 LDHB LDLRAD3 LDLRAP1 LEFTY2 LEO1 LEPROTL1 LGI2 LHFPL2 LIMS2 LITAF LMAN2 LMNA LMNB2 LMO7 LMOD1 LONRF2 LOX LOXL1 LPP LRATD2 LRP8 LRRC14 LRRC17 LRRC2 LRRC26 LRRC32 LRRC49 LRRFIP2 LRRN2 LSM2 LSM7 LTBP2 LTV1 LXN LY6E LYAR LZTS2 MACF1 MACROH2A1 MALT1 MAP2 MAP2K3 MAP3K11 MAP3K20 MAP3K5 MAP3K7CL MAP6 MAPK4 MARCHF4 MARCKSL1 MASP1 MBNL1 MBOAT7 MCC MCM6 MCU MDC1 MDGA1 MDH1 MDK MED27 MED8 MEDAG MEF2D MEGF9 METAP1 MEX3A MEX3B MFAP4 MFSD2A MIF MINDY3 MINDY4 MINPP1 MKNK1 MKX MLH1 MLXIPL MMD MMP23B MNS1 MOAP1 MOV10 MPDU1 MPLKIP MPRIP MRAS MRPL11 MRPL2 MRPL33 MRPL52 MRPL53 MRPS28 MSI2 MSRB3 MST1 MT1A MT1E MT1F MT1G MT1H MT1M MT1X MT2A MT3 MTF1 MTHFD2 MTMR11 MTMR2 MTRF1 MTURN MTX2 MVP MXI1 MXRA7 MYH10 MYH11 MYH3 MYH9 MYL4 MYL9 MYLK MYOF MYOM1 MYRF MZT1 NADK2 NADSYN1 NAMPT NANOS3 NAP1L4 NAPB NAV3 NAXE NCAM1 NCEH1 NCK1 NCKIPSD NCOA3 NDRG4 NDUFA3 NDUFA7 NDUFAF1 NDUFB2 NDUFB3 NECTIN3 NEDD8 NEXN NGF NIBAN1 NIFK NIN NIPSNAP3A NKAPD1 NKD2 NKX3-1 NLGN1 NMT2 NOL12 NOP10 NOSTRIN NPAS1 NPM3 NPR2 NQO1 NR2C2AP NREP NRIP3 NSG1 NSMAF NT5C2 NT5C3B NTF3 NTN3 NTRK2 NUAK1 NUAK2 NUBPL NUDT16 NUDT16L1 NUDT9 NUP93 NUPR1 NXF1 OAT OCEL1 ODC1 OGFRL1 OPLAH OPN3 OSBP2 OSBPL2 OSBPL3 OSBPL9 OSER1 OSGIN1 OXT OXTR P2RX5 P2RX6 P4HTM PAG1 PAIP2 PALLD PALMD PANX2 PAPLN PAPSS1 PAPSS2 PAQR8 PARD6G PARP9 PARVA PAWR PBRM1 PBX1 PC PCBP3 PCDH18 PCK2 PCSK5 PCSK7 PDCD2 PDE1A PDE3A PDE4D PDE7B PDE8B PDGFD PDK4 PDLIM1 PDLIM5 PDLIM7 PDPN PGD PGM1 PGM2 PGM5 PGR PHACTR2 PHB2 PHF13 PHF19 PHGDH PHKG2 PHLDA1 PHLDB1 PHTF2 PHYKPL PIGB PIGF PIGH PIGO PIK3C2B PIP4K2A PITPNC1 PITPNM1 PJVK PKN1 PKP4 PLA2G2A PLAAT4 PLAGL1 PLAT PLCB1 PLD1 PLD3 PLEKHA1 PLEKHF1 PLEKHG2 PLEKHH3 PLEKHO2 PLIN2 PLLP PLN PLOD2 PLXNA1 PLXNA4 PMM1 PNPLA2 PODXL POFUT2 POGK POGLUT1 POLR1D POLR2A POLR3A POLR3C POMGNT2 PON2 POR PPA1 PPARGC1A PPFIBP1 PPIC PPIF PPIH PPM1F PPP1R12A PPP1R14B PPP1R15A PPP2R1A PPP2R5A PPT1 PRAG1 PRDX1 PRDX3 PRDX5 PRELID3A PRICKLE1 PRKAG2 PRKAR2A PRLR PRMT1 PRMT2 PRMT2IP PRPF19 PRR13 PRR3 PRR5L PRRT3 PRSS12 PRSS23 PRSS35 PRSS53 PRUNE2 PSAT1 PSD2 PSEN2 PSMB8 PSMC2 PSMD7 PSME1 PSME2 PSME4 PSPH PTGES PTGR1 PTMS PTP4A1 PTPN12 PTPRE PTPRN PTPRN2 PTPRO PTPRZ1 PXDN RAB23 RAB24 RAB2B RAB3IL1 RAB40B RAB5IF RABGAP1 RABGEF1 RAC1 RAET1G RALA RALY RANGAP1 RAP1GDS1 RAPGEF3 RAPGEF4 RARRES1 RARRES2 RARS2 RASD1 RASL11B RASSF2 RASSF3 RAVER2 RBFOX2 RBKS RBM47 RBM4B RBM7 RBMS1 RBP1 RBPMS RCC2 RDH13 REC8 REEP6 RELL1 RERG RESF1 RETREG1 RETSAT REV1 RFX3 RFX7 RGS10 RGS2 RGS5 RHBDD2 RHOB RHOBTB2 RHOC RHOJ RHOU RIDA RILPL1 RIMS3 RIN2 RIPK4 RNASEK RNF123 RNF130 RNF145 RNF19B RNF24 RNF41 RNLS RP9 RPL12 RPL29 RPL32 RPL37 RPL37A RPL39L RPL4 RPLP0 RPRM RPRML RPS2 RPS29 RPS3 RRAD RSL24D1 RSPO1 RSU1 RTCA RTF1 RTN4 RUSC2 RXRA RYK S100A16 SAFB2 SAMD11 SAMD4A SARAF SARM1 SBSN SBSPON SCAF11 SCARA5 SCARB1 SCARB2 SCG2 SCHIP1 SCN1B SCNN1A SDC1 SDC4 SDHA SDHAF4 SEC11C SEC14L1 SEC31A SELENBP1 SELENOM SEMA3B SEMA4B SEMA4D SEMA5A SEMA6D SEMA7A SEPTIN11 SEPTIN5 SERAC1 SERPINB1 SERPINB9 SERPINE2 SERPING1 SERPINH1 SERTAD4 SESTD1 SETMAR SF3A2 SFRP4 SFT2D1 SGK1 SGSH SH3BP4 SH3GL3 SH3RF1 SH3RF2 SHMT2 SHTN1 SIAH1 SIK1 SIMC1 SIN3A SIN3B SIRT1 SKP2 SLC12A2 SLC1A4 SLC20A2 SLC22A4 SLC22A5 SLC25A23 SLC2A12 SLC2A14 SLC2A4RG SLC31A2 SLC35C1 SLC35E3 SLC35G2 SLC36A4 SLC38A1 SLC39A10 SLC45A1 SLC46A1 SLC47A1 SLC48A1 SLC51A SLC5A6 SLC61A1 SLC67A1 SLC6A9 SLC71A1 SLC7A1 SLC7A2 SLC7A5 SLC7A8 SLIRP SLK SLMAP SMAD7 SMAGP SMARCC1 SMARCD3 SMC3 SMIM29 SMPD3 SMPDL3A SMYD4 SNAP25 SNRNP200 SNTB1 SNTB2 SNX21 SNX30 SOBP SOD1 SOD2 SORD SORL1 SORT1 SOX15 SOX4 SPACA6 SPATC1L SPIDR SPINK13 SPOCD1 SPOCK2 SPPL2A SPR SPRR2B SPRR2E SPRR2F SPRY1 SPRY4 SPTAN1 SPTSSA SQOR SRD5A1 SREBF1 SRF SRR SRRD SRSF5 SRSF9 SRXN1 SS18L2 SSB SSPN SST SSTR1 ST3GAL1 ST3GAL5 ST6GALNAC5 STAMBPL1 STAR STARD5 STAT1 STC2 STEAP1 STING1 STK17A STMN1 STOX2 STRADB STT3B STX2 STX6 STXBP1 SUMO3 SUN1 SVIL SYNM SYNPO2L SYPL2 SYTL2 TACC2 TADA3 TAGLN TAGLN2 TALDO1 TAOK2 TBC1D15 TBC1D16 TBC1D2 TBC1D22B TBC1D2B TBX3 TCEA1 TCEA2 TCEA3 TCF3 TCF7 TCIRG1 TCN2 TDP1 TEAD3 TENT4A TENT5B TFB1M TFPI TFRC TGFB1I1 TGFBR3 TGIF2 THBS2 THBS3 THOC5 THRA THUMPD1 TIMM23 TIMMDC1 TIMP2 TINAGL1 TLE2 TLE5 TLE6 TM2D1 TM4SF1 TM7SF2 TM9SF1 TMBIM4 TMBIM6 TMCO1 TMED5 TMEFF1 TMEM130 TMEM131L TMEM140 TMEM151A TMEM158 TMEM160 TMEM179B TMEM183A TMEM208 TMEM217 TMEM231 TMEM237 TMEM268 TMEM37 TMEM41A TMEM43 TMEM59 TMEM8B TMEM98 TMEM9B TMPO TMT1A TMTC1 TMX4 TNFAIP1 TNFAIP3 TNFRSF11B TNFRSF19 TNFRSF1A TNFRSF1B TNFRSF21 TNFSF10 TNNT2 TOMM6 TOP1MT TOR3A TP53I11 TP53RK TPM1 TPST2 TRAF5 TRAK1 TRAK2 TRAM1 TRAM2 TRAPPC6B TRIB3 TRIM21 TRIM38 TRIM44 TRIM66 TRMT1 TRMT44 TRMT5 TRNP1 TRPC6 TSC22D1 TSC22D2 TSC22D4 TSEN15 TSHZ2 TSHZ3 TSKU TSPAN8 TSPAN9 TTC13 TTC17 TTLL1 TTLL12 TUBA4A TUBB TUBB2B TUBB6 TUFT1 TULP4 TVP23A TXN TXNDC12 TYRO3 UBASH3B UBC UBE2E2 UBE2H UBE2N UBR5 UCN ULBP1 UNC93B1 UPK1A UPK3B UQCRB USP13 VAMP5 VAPA VASN VCL VEGFA VEGFC VEZF1 VGLL4 VLDLR VMA12 VOPP1 VPS18 VPS25 VPS37D VSNL1 VSTM4 VTN VWCE WARS1 WBP1 WDR1 WDR37 WEE1 WFIKKN2 WHR1 WNT2 WNT2B WNT4 WT1 XPOT XRCC1 XXYLT1 YBX1 YIPF1 YWHAH YWHAZ ZBTB16 ZBTB22 ZBTB47 ZCCHC14 ZDHHC16 ZDHHC19 ZDHHC24 ZFP82 ZFP90 ZFYVE9 ZMIZ2 ZMYND8 ZNF16 ZNF22 ZNF226 ZNF25 ZNF331 ZNF395 ZNF503 ZNF532 ZNF641 ZNF821 ZNF827 ZNHIT6 ZSCAN2
Column: pgen.1004158.s003.xlsx-OSIS_vs_OSIS--Unnamed_3

Paper: PMC3945170 (part 1 of 2)
